Paper: PMC12442888 (part 2 of 2)
Gene lists read by software from the paper's tables and supplementary files (Rummagene). Names were converted to human gene symbols, whatever the organism studied; row order is not kept.

Column: Table_1.xlsx-S7-Unnamed_5
Genes (230): ACE2, ACTN1, ADAM9, ADAMTS7, ADAMTSL4, ADCK5, ADGRL4, ADRA2B, AEBP1, ANGPT4, ANGPTL7, ANO6, ANXA5, AP1S2, APRT, AR, ARHGAP18, ARRDC3, ATAD2, ATP2C2, AURKC, AVPI1, AVPR2, BBX, BCL6B, BDKRB2, BGN, BICC1, BNIPL, C1RL, C4A, C5orf34, CALCRL, CATSPERE, CCDC3, CCL14, CCL5, CCND3, CCNG1, CCR7, CD164, CD200R1, CD2AP, CD36, CD3E, CD6, CD8A, CDH19, CDHR5, CLEC11A, CLEC3B, COL18A1, COL5A1, COPZ2, CRISPLD2, CYB561, CYBRD1, CYP39A1, CYYR1, DCBLD2, DDX60, DECR1, DENND4C, DES, DPEP1, ECE1, ECHDC2, EFNB1, EIF4EBP1, ELL2, EMB, EMILIN1, ENG, ENPP1, EPHB4, EPHX1, ERAP2, FAM13A, FAM180B, FCRLA, FHL2, FHL3, FIGN, FKBP7, FLNA, FNDC3A, FOSB, FOSL2, FOXC2, FRMD6, FRS2, FSTL3, FZD1, GABPB2, GATA3, GBE1, GFI1, GFPT1, GINM1, GLRX5, GPATCH2L, GULP1, GYS1, GZMH, H2BC11, HAPLN3, HDAC7, HES2, HIF1A, HNF4A, IER5, IFI30, IGFBP4, IGFBP7, IL1R1, ITGB1, ITK, JUNB, KDR, KIF11, KRT80, LAD1, LAMA4, LAMC3, LIFR, LMAN1, LPCAT3, LRP5, LRRC32, LY9, MAFF, MAGT1, MAN2A1, MANEA, MAP3K2, MASTL, MCRIP2, MIER3, MMP23B, MOB1A, MOV10, MS4A2, MXRA8, MYO1C, NAB2, NMI, NR4A1, OAF, OLFML2A, PCLAF, PDGFD, PGPEP1, PHETA1, PHF6, PHIP, PKN2, PLA2G1B, PLA2G2D, PLAC9, PLD1, PLEKHA4, PRICKLE3, PRKD3, PTBP3, PXDN, RBBP8, RBL1, RBMS3, RBPMS, RELL1, RIMS2, RMI1, RNF39, ROCK1, RORA, RPS6KA3, RSPO1, RUNDC1, SCN7A, SEC24A, SELENOP, SERPING1, SERPINH1, SERTAD1, SHC1, SLC12A2, SLC12A7, SLC18A2, SLC25A28, SLC30A2, SMTN, SOCS3, SOCS4, SPIC, SRPX, ST3GAL1, STAB1, STK3, STYK1, SUCLG2, SV2C, TAFA4, TBX2, TENT5B, TERF1, TGIF1, TGM2, THBD, THOC6, THSD4, TMEM88, TMF1, TMTC3, TNFRSF12A, TNFRSF4, TOP2A, TPK1, TRAM1, TRIM54, TWF1, TWSG1, UBE4A, UGDH, UGGT2, VDR, VEGFA, WDR35, ZC3H12A, ZNF473, ZNF683

Column: Table_1.xlsx-S7-Unnamed_6
Genes (887): AARD, ABHD8, ABLIM2, ACAP3, ADAMTS14, ADAMTS2, ADARB2, ADCY2, AGPAT2, AGR2, AIFM3, ALDH1A1, ALDH1L1, ALOX15, ALX3, AMER2, AMN, AMZ1, ANGPT1, ANK1, ANKEF1, ANKRD34A, ANKRD61, ANO9, ANXA2, AP1M2, AP1S3, AP3B2, APBA1, APBA2, APC2, APCDD1L, APOE, AQP11, ARHGAP44, ARHGDIG, ARHGEF16, ARHGEF2, ARHGEF5, ARK2C, ARL8A, ARNT2, ARPP21, ASB15, ASB18, ASB4, ASGR2, ASIC1, ASIC2, ASPHD2, ASPNAT, ATAT1, ATP13A5, ATP2B2, ATP6V1C2, ATP8A2, ATXN7L2, AVPR1B, AZU1, B3GAT2, B3GNT5, B3GNT7, B3GNT8, B3GNT9, B4GAT1, BAALC, BACE1, BAIAP2L1, BARX1, BCAM, BEGAIN, BEST1, BFSP2, BHMT, BMERB1, BMP6, BPIFB4, BPIFC, BRICD5, BRINP1, BRINP2, BRSK1, BRSK2, BSN, BSPRY, BST1, BTBD17, C10orf67, C11orf52, C14orf39, C1QTNF12, C1orf116, C1orf210, C1orf232, C1orf87, C2CD4C, C3orf52, C6, C6orf132, C6orf52, CA4, CACNA1H, CACNG3, CACNG7, CACNG8, CADM3, CALB1, CALB2, CAMK1G, CAMK2B, CAPN13, CAPN6, CAPN8, CARMIL3, CASKIN1, CASTOR2, CASZ1, CATSPER4, CBARP, CBLC, CCDC181, CCDC68, CCDC73, CCDC92, CCL19, CCL28, CCN6, CCND1, CD151, CD164L2, CD274, CD276, CD300LB, CD44, CD79B, CD8B, CDC42BPG, CDCP1, CDH1, CDH16, CDH22, CDH3, CDHR1, CDK5R1, CDKN1A, CDR2, CEACAM16, CEBPD, CELSR2, CEMIP, CERKL, CFAP77, CFAP90, CFD, CFTR, CGA, CHAC1, CHD5, CHGA, CHRNA10, CHRNA6, CHRNB2, CHRNB3, CHST9, CIBAR2, CIITA, CISH, CKAP4, CKB, CKS2, CLCN4, CLDN23, CLDN3, CLDN4, CLDN6, CLDN8, CLDN9, CLEC1A, CLEC2L, CLIC3, CLIC6, CLIP3, CLNK, CLSTN3, CNGA2, CNKSR1, CNR2, CNTLN, CNTN2, COL13A1, COL15A1, COL1A1, COL1A2, COL3A1, COL4A2, COL4A5, COL4A6, COL6A1, COL6A2, COL6A3, COL6A6, COLEC11, COLGALT2, CORIN, CPNE5, CPT1C, CPXM1, CPZ, CRABP2, CRADD, CREB3L1, CREB3L2, CREB3L4, CRMP1, CRTAC1, CRYBA2, CSPG5, CST6, CSTPP1, CTBS, CTDSPL, CTHRC1, CTNNBIP1, CTNND2, CTSH, CTSW, CTXN1, CXCR5, CYP27A1, CYP46A1, DAP, DBNDD1, DBX1, DDAH1, DERL3, DHRS7C, DIO1, DIRAS1, DKK2, DLG3, DLG4, DLGAP3, DLK1, DLX4, DMRTA1, DMTN, DNAH7, DOK5, DOK7, DPEP2, DPP6, DPT, DPYSL5, DRD2, DUSP1, DUSP2, EAF2, EEF1A2, EFNA4, EFNA5, EFNB3, EGR1, ELAPOR1, ELF3, ELMO3, ELN, ELOVL3, ENHO, ENO2, ENPP3, ENTREP2, EPCAM, EPHA1, EPHA10, EPHB6, EPOP, EPS8L2, ESM1, ESPN, ESR1, ESRP1, ESRP2, ESRRB, ETNK2, ETV4, ETV7, EVL, EVPL, EXOC3L2, EXOC3L4, EXPH5, EXTL1, EYA1, F11R, F12, F2RL1, FAM110B, FAM117A, FAM167B, FAM171A1, FAM171A2, FAM181B, FAM219A, FAM3B, FAM43A, FAXDC2, FBLN1, FBLN7, FBN2, FBN3, FBXL16, FBXO2, FBXO41, FER1L6, FFAR4, FHIP1A, FKBP1B, FLT4, FMO2, FNDC1, FOS, FOXL2, FOXP2, FREM1, FRK, FRMPD4, FRS3, FSD1, FSHB, FUT2, FYB2, GABBR1, GABRD, GAL3ST3, GALNT3, GALNT5, GALNT9, GAS2L2, GAST, GATA2, GBA3, GCNT1, GDPD2, GH1, GHRHR, GIPC2, GJB7, GLB1, GLB1L, GLP1R, GNAZ, GNB3, GOLGA7B, GP1BA, GPHA2, GPR12, GPR162, GPR39, GPR45, GPR55, GPR61, GPR83, GPRC6A, GPT2, GPX2, GRB7, GRHL2, GRIFIN, GRIK3, GRN, H2BC26, H2BC5, HAPLN4, HCN4, HECW1, HENMT1, HEPACAM2, HES5, HEY1, HEYL, HHATL, HIP1R, HLA-DRA, HNF4G, HOXA13, HPN, HRH3, HTR2B, HTRA3, ICAM2, IGFBP1, IGFBP5, IGSF1, IGSF9, IHH, IL10RB, IL17RD, IL1R2, IL25, IL27RA, IL33R, IL5, ILDR1, INAVA, INHBB, INMT, INSL6, INSYN1, INSYN2B, IQSEC3, IRS4, ISL1, ISL2, ISLR, ITGB6, JAKMIP3, JHY, KAZALD1, KCNAB2, KCNC3, KCNH4, KCNH6, KCNH8, KCNIP2, KCNJ5, KCNQ2, KCNT1, KCNV2, KCTD7, KDF1, KERA, KIAA1549L, KIF1A, KIF20B, KIF3C, KLC3, KLF1, KLHDC7A, KLHDC7B, KLK1, KNDC1, KRT14, KRT18, KRT4, KRT7, KRTCAP3, LARGE2, LCK, LDLRAD3, LGALS12, LGALS3, LGMN, LGR6, LHX3, LLGL2, LMNA, LMNTD2, LMOD1, LMTK1, LMTK3, LOXL2, LRFN1, LRFN2, LRFN4, LRIT1, LRP4, LRRC26, LRRC4, LRRC52, LRRC8E, LSR, LURAP1L, LY6H, LYPD1, M1AP, MACC1, MAP1A, MAP3K10, MAP3K15, MAP3K9, MAP7D2, MAPK13, MAPK15, MAPK8IP2, MAPRE3, MAPT, MARVELD3, MAST1, MAST3, MC3R, MCHR1, MCTP2, MDK, MFAP2, MFAP4, MFSD2A, MGAT3, MGLL, MGP, MGST2, MID1, MIMS2, MINAR2, MISP, MKRN2OS, MMP11, MNDA, MOCOS, MORC1, MRPS16, MSC, MSX1, MT3, MTNR1A, MUC15, MUSK, MYH3, MYO5C, NAGLU, NCALD, NCKIPSD, NCS1, NDC80, NFIX, NHSL3, NIBAN2, NIPAL2, NLGN3, NMT2, NOVA2, NPAS1, NPC1L1, NPTXR, NR0B1, NRSN1, NRSN2, NRXN2, NT5DC2, NT5DC3, NTN4, NUAK2, NUP62CL, NYX, OGFOD3, OLFM1, OLFM2, OLR1, OSBP2, OSBPL10, OTX1, OVOL1, P2RX1, P2RX2, P3H3, P4HA3, PACSIN1, PADI2, PADI4, PAPLN, PAQR7, PAQR8, PAQR9, PAX9, PCDH8, PCDHB1, PCK2, PCOLCE, PCSK1, PDIA4, PDIA5, PDIA6, PDLIM1, PDXP, PDZD4, PEBP4, PEG10, PGAM2, PGBD5, PGCKA1, PGGHG, PGLYRP1, PGR, PHETA2, PHF19, PHLDB3, PIEZO2, PIGR, PIGS, PIP4K2B, PITX1, PITX2, PLA2G2E, PLA2G4E, PLCD4, PLEK2, PLEKHB1, PLEKHG6, PLEKHH1, PLIN4, PLIN5, PLOD3, PLS1, PLVAP, PMF1, PMFBP1, PORCN, POU1F1, PPIC, PPM1J, PPP2R2B, PPP2R2C, PRELP, PRICKLE1, PRKAR1B, PRKCG, PRKCZ, PRL, PROCR, PROK2, PROM2, PROP1, PRRG3, PRRT1, PRRT1B, PRRX2, PRSS16, PRSS23, PRSS33, PRSS53, PRSS56, PRSS8, PTGDS, PTGER2, PTK2B, PTPRS, QSOX1, R3HDML, RAB11FIP4, RAB15, RAB17, RAB19, RAB25, RAB34, RAB38, RAB3A, RADX, RAP1GAP, RAPGEFL1, RARRES1, RASD1, RASGEF1A, RASSF6, RAX, RBBP8NL, RBFOX3, RD3, REEP2, RELL2, REN, RGMA, RGS20, RGS7BP, RHOD, RHOV, RIBC1, RIMS4, RIPK4, RNF112, RNF208, ROR2, RORC, RPH3A, RTN4R, RTN4RL1, RTP1, RUFY4, RUNX3, RUSC1, S100A1, S100A2, SACK1A, SACK1B, SACK1E, SACK1F, SACK1H, SAMD14, SCAMP5, SCG2, SCGN, SCN9A, SCNN1A, SCNN1G, SCRN1, SCUBE3, SDC1, SDR42E2, SEMA4D, SEMA5B, SEPTIN3, SERINC2, SERP2, SERPINF1, SEZ6, SFRP1, SFRP4, SGCZ, SH2D3A, SH2D5, SIX1, SIX2, SIX3, SIX4, SIX5, SIX6, SKAP1, SLC12A1, SLC12A5, SLC13A1, SLC15A1, SLC16A5, SLC1A6, SLC22A17, SLC22A6, SLC25A44, SLC26A1, SLC27A6, SLC29A1, SLC29A2, SLC2A4, SLC35E4, SLC35F3, SLC35G1, SLC38A4, SLC44A4, SLC45A1, SLC51A, SLC6A11, SLC6A12, SLC6A13, SLC6A17, SLC6A20, SLC7A4, SLC9A2, SLCO4A1, SLIT1, SMAP2, SMARCD2, SMIM1, SMIM29, SMIM31, SMPX, SNAI1, SNCB, SNPH, SNX32, SOX9, SP6, SPACA1, SPHK1, SPINK4, SPINT1, SPINT2, SPOCD1, SPPL2C, SPSB2, SPTBN5, SRCIN1, SRL, SRPK3, SSR4, ST14, STMN4, STMND1, STOX1, STX1B, STXBP1, STXBP2, STYXL2, SULT4A1, SUMF1, SUMF2, SV2A, SVOP, SYN1, SYNDIG1, SYNE4, SYNGR1, SYNGR3, SYP, SYT12, SYTL3, TAGLN3, TBX19, TBX21, TCF21, TERT, TES, TFCP2L1, TFF3, TGFBI, TGFBR3L, TGIF2, THEM6, THEMIS, THY1, TIMP1, TINAGL1, TJP3, TLCD3B, TLR5, TMC4, TMCC2, TMED3, TMED4, TMEM125, TMEM130, TMEM140, TMEM145, TMEM151A, TMEM160, TMEM179B, TMEM184A, TMEM213, TMEM255B, TMEM271, TMEM45A, TMEM59L, TMEM74B, TMEM79, TMEM8B, TMIE, TMOD3, TMPRSS2, TMPRSS6, TNK1, TP53I13, TPPP, TRAM2, TRHR, TRIM29, TRIM9, TRPC7, TRPV4, TSHB, TSKU, TSPAN1, TSPAN33, TTBK1, TTC24, TTC39A, TTC7A, TTLL11, TTYH2, TUBB2B, TULP2, TXNDC5, TYRP1, UBA6, UBE2C, UCHL1, UCP3, UMOD, UPP1, USH1C, USP43, VEPH1, VILL, VSIG10L2, VSTM5, VWA7, VWDE, WFDC2, WFIKKN1, WHRN, WNT2B, WSCD1, XDH, XPNPEP2, YWHAH, ZACN, ZBED2, ZDBF2, ZFHX3, ZFHX4, ZMAT1, ZNF423, ZNF541

Column: Table_1.xlsx-S9-Unnamed_6
Genes (1005): A2M, AAK1, AAR2, ABAT, ABCG2, ABHD10, ABHD11, ABI2, ABLIM1, ABLIM3, ACACA, ACAD11, ACOT13, ACSS3, ACTG1, ACTR6, ADA2, ADAMTS4, ADAP1, ADCY3, ADCY5, ADCY7, ADCYAP1R1, ADD1, ADIPOR2, ADISSP, ADORA1, ADORA3, AGAP1, AGO1, AIF1L, AIFM2, AIMP1, AIP, AKIRIN1, AKIRIN2, AKR1B1, ALDH2, ALDH4A1, ALDH5A1, ALDH7A1, AMIGO2, AMOTL1, AMPH, AMZ1, ANKH, ANKIB1, ANKRD10, ANKRD40, ANO10, ANO4, ANXA11, ANXA6, AP1M1, AP2A2, APCDD1, ARGLU1, ARHGAP21, ARHGAP25, ARHGDIB, ARHGEF2, ARHGEF33, ARL1, ARL8B, ARNT2, ARPC1B, ARRB1, ARRB2, ARV1, ASB1, ASPDH, ASRGL1, ASS1, ATG16L2, ATG2A, ATP1A1, ATP2A2, ATP2A3, ATP2B4, ATP5MG, ATP5PO, ATP6V1B2, ATP6V1D, ATP6V1G1, ATP6V1H, ATP8A1, ATP9A, ATXN10, AUH, AVL9, AVP, AZIN1, B4GALNT4, B9D1, BAALC, BAD, BAIAP3, BCAR1, BCAS1, BCL7A, BMERB1, BMP7, BOLA1, BPHL, BRIX1, BROX, BST2, BUD23, BUD31, C12orf43, C1QL1, C1QTNF7, C1orf174, C1orf21, C1orf216, C2CD2L, C4A, C6orf136, C6orf89, CA2, CA8, CAB39L, CACNA2D2, CADM3, CALB2, CALCOCO1, CALCR, CALM1, CALY, CAMK1G, CAMK2G, CAP1, CAPN2, CARHSP1, CARS2, CBARP, CBLN4, CBR4, CCDC149, CCDC180, CCDC80, CCDC85A, CCDC93, CCND1, CCND3, CCT4, CD151, CD34, CD38, CD82, CDC42BPA, CDC42EP4, CDH11, CDH13, CDH20, CDH22, CDIPT, CDK4, CDK5R2, CEPT1, CFAP276, CHCHD4, CHD3, CHL1, CHLSN, CHMP1A, CHODL, CHRNA4, CHRNA6, CHRNB1, CHRNB2, CLCN6, CLCN7, CLDN10, CLDN11, CLDN15, CLEC16A, CLIC4, CLN6, CLTB, CMTM2, CMTM3, CMTM5, CNDP2, CNOT10, CNPY3, COASY, COG2, COG7, COL1A2, COL5A3, COMMD2, COMMD9, COMT, COPB2, COPG2, COPS9, COPZ1, COQ5, COQ7, COQ9, COX8A, CPLX1, CPT1A, CRACR2B, CRTC3, CRY2, CSNK1A1, CSNK1G2, CST3, CTDP1, CTNNA1, CTRC, CTTN, CTTNBP2, CUEDC1, CWC25, CX3CR1, CXCL14, CYB561A3, CYCS, CYFIP2, CYP27A1, CYP51A1, CYTH1, CYTH3, D2HGDH, DAAM2, DBNDD2, DCAF11, DCAF15, DCLK2, DCTN2, DCTN6, DCUN1D5, DDAH1, DDOST, DDRGK1, DDX5, DEF8, DENND2A, DENND5A, DENND6B, DERL1, DHCR7, DHRS4, DKK3, DLG4, DMAC2, DNAJB1, DNAJB6, DOCK2, DOCK7, DOCK9, DPAGT1, DPF2, DPY19L3, DPYSL2, DPYSL3, DR1, DRG2, DST, DSTYK, DTX4, DYNLL1, DYSF, EBF4, EBNA1BP2, ECEL1, ECHDC3, ECI2, EDIL3, EDNRB, EEF1E1, EFTUD2, EHBP1L1, EIF2AK1, EIF2AK2, EIF2B3, EIF3L, EIF4E3, EIPR1, ELAPOR1, ELMOD3, ELOB, ELOVL2, ELOVL4, EMC10, EML1, ENDOD1, ENO1, ENOPH1, ENPP2, ENPP5, ENTPD3, EP400, EPAS1, EPHX2, EPM2AIP1, EPN2, ERCC3, ERCC8, ERGIC3, ESD, ESYT2, ETFA, ETNPPL, ETS2, EVI5, EVI5L, EXO5, EXOSC10, EXOSC6, FAAH, FADS1, FADS2, FADS3, FAM114A2, FAM168A, FAM20B, FAM234B, FAM43B, FAN1, FANK1, FASTK, FASTKD4, FBH1, FBXO21, FBXO6, FCER1G, FDFT1, FGD2, FGF1, FHL2, FITM2, FKBP1B, FKBP4, FLNB, FNTA, FOXK1, FOXO6, FRMD4A, FTO, FUS, GAA, GAB2, GABBR1, GAD1, GAK, GALC, GALM, GALNS, GALNT17, GALNT2, GAREM2, GARNL3, GART, GAS2L1, GBA1, GDAP1L1, GDPD5, GFOD2, GGA2, GIMAP4, GIMAP6, GJA1, GJB6, GLE1, GLG1, GNA13, GNAL, GNL1, GOT1, GPAM, GPC5, GPD1, GPI, GPR158, GPR26, GPR35, GPR61, GPRC5B, GRAMD1B, GRID1, GRSF1, GSPT1, H2AJ, H2BC21, HABP4, HAP1, HAPSTR1, HDHD2, HEBP1, HEY1, HINT1, HIPK2, HMGCS1, HMGN4, HNRNPLL, HPCA, HPCAL4, HR, HRH3, HSBP1, HSD17B11, HSPA12A, HSPB6, HSPB8, IDH1, IDH3B, IDUA, IFNAR1, IFNGR1, IFT122, IFT52, IFT57, IGFBP7, IGSF11, IGSF21, IL17B, ILKAP, ILRUN, IMPA1, INPPL1, INSIG1, INTS10, INTS3, IQSEC3, IRF8, ISG15, ITGAL, ITGAM, ITM2C, ITPK1, ITPRID1, IVD, KAT2B, KCNC2, KCTD12, KCTD17, KCTD7, KDM2A, KIAA0513, KIAA1549, KIAA2013, KIDINS220, KIF1A, KLHDC9, KLHL3, KLHL36, KLHL5, KRI1, KRT10, KSR1, LAP3, LARS1, LAT2, LDLRAD3, LDLRAD4, LGI2, LGI3, LIN7B, LMAN2L, LMF1, LMTK2, LNX1, LPCAT4, LPGAT1, LPIN2, LRFN3, LRIG1, LRRC66, LRRC8D, LSM6, LZTS3, MAG, MAL2, MAP2, MAP6, MAPK10, MAPK3, MAPT, MARCKS, MARF1, MARS1, MAST3, MAZ, MBNL2, MCFD2, MDC1, MDH1, MDH2, MED21, MERTK, METTL3, MFAP3L, MGARP, MGAT1, MIF, MINK1, MKRN1, MMP2, MOB1A, MOB3A, MOCS3, MORC2, MORN4, MPHOSPH8, MPP2, MPZL1, MRPL11, MRPL15, MRPL16, MRPL22, MRPL3, MRPL37, MRPS12, MRPS21, MSANTD3-TMEFF1, MSRB2, MTCH1, MTHFD1, MTHFD1L, MTMR3, MTMR6, MTUS1, MUL1, MYH14, NAAA, NALCN, NAP1L4, NARF, NAV3, NCAM1, NCF1, NCF4, NDRG4, NDUFAB1, NDUFB8, NDUFS2, NDUFS6, NECTIN1, NEFL, NEIL2, NELFCD, NFASC, NFATC3, NFE2L1, NFRKB, NID1, NIPA1, NKAIN2, NKD1, NME2, NMNAT2, NOL4, NOVA1, NPNT, NPTX2, NRAS, NRBP1, NRGN, NRIP2, NRSN1, NRSN2, NRXN2, NSF, NT5DC1, NTAN1, NTPCR, NUBP2, NUDCD2, NUDT15, NUDT18, NUDT2, NUDT3, NUDT7, NUP133, NUP153, NUP214, NYAP1, OAS2, OBSL1, OGDH, OLFM1, OLIG1, OS9, OSBPL1A, OSBPL5, OTOS, OTP, OXA1L, P2RY6, P3H1, P4HA2, PADI1, PADI2, PALD1, PALLD, PANK2, PAQR7, PARK7, PARM1, PARP1, PBX1, PCDH10, PCNX3, PCSK2, PDCD6IP, PDCL, PDE4DIP, PDGFB, PDGFRL, PDK1, PDK4, PDPN, PDRG1, PDXK, PDXP, PDYN, PEX11A, PFDN4, PHACTR3, PHF1, PHF10, PHF11, PHLDA1, PHLDB1, PHLPP1, PHYH, PHYHD1, PIAS3, PIGK, PIN1, PINK1, PIP5K1A, PITRM1, PKD2, PKIA, PKNOX1, PLA2G4B, PLA2G7, PLA2R1, PLCH2, PLCXD3, PLEC, PLEK, PLEKHA1, PLEKHB1, PLLP, PLOD1, PLVAP, PMP22, PNMA2, PNO1, POGZ, POLD2, POLR1A, POLR2G, POMT1, PON1, POP4, PPAN, PPM1H, PPME1, PPP1R12C, PPP1R15B, PPP1R1A, PPP1R36, PPP1R9B, PPP2R1A, PPP2R2C, PPP3CA, PPP6R1, PPT1, PRDM2, PRDX1, PRDX3, PREB, PREPL, PRICKLE2, PRKACB, PRKCA, PRKCG, PRPF40B, PRR5, PSAP, PSD, PSMD11, PSMD12, PSMD3, PSMD5, PSME3, PTDSS1, PTPA, PTPRF, PTPRK, PTPRM, PWP1, PXMP2, PXN, PYGM, QDPR, QKI, QPCT, QSOX1, RAB11FIP4, RAB15, RAB31, RAB35, RAB3C, RAB5IF, RAC3, RAD21, RALB, RAMP3, RAP1GAP2, RAPGEF4, RAPGEFL1, RARS1, RASGEF1A, RASGEF1B, RASGRF1, RASL10B, RBFOX2, REEP1, REPS1, RETSAT, RFLNB, RFNG, RFTN2, RGCC, RGL1, RGMA, RGS5, RHBDD2, RHBDD3, RIMS4, RIPOR2, RNASE1, RNF103, RNF112, RNF157, RNF187, RNF227, RNF26, RPA2, RPH3A, RPL17-C18orf32, RPL28, RPL32, RPN2, RPS12, RPS13, RPS25, RPS27A, RPS3, RPS5, RPS9, RSL1D1, RSL24D1, RSU1, RTL6, RTN1, RTN4, RUVBL1, S100A1, S100A10, S100A11, S100A6, S100PBP, SAMD11, SANBR, SAP30L, SARAF, SASH1, SCAF4, SCD5, SCG2, SDF2, SDHB, SDHC, SEC13, SEC22B, SELENOF, SELENOH, SEPTIN2, SEPTIN8, SERP2, SERPINE2, SERTAD1, SEZ6, SEZ6L, SFXN4, SGIP1, SH3BGR, SHANK3, SHISA4, SHMT1, SIAE, SIL1, SIN3B, SIPA1, SIRT5, SKP1, SLAIN1, SLC12A2, SLC17A6, SLC18A2, SLC1A4, SLC22A17, SLC23A2, SLC24A3, SLC25A23, SLC25A29, SLC26A11, SLC35F6, SLC37A2, SLC38A2, SLC38A8, SLC39A13, SLC39A7, SLC39A9, SLC7A10, SLC8A2, SLIT1, SMARCA2, SMARCC2, SMIM14, SMIM7, SMOC1, SMPD1, SMURF1, SMYD2, SNCG, SNF8, SNX10, SNX14, SNX19, SNX29, SNX8, SOD3, SORT1, SOX9, SPARC, SPART, SPINDOC, SPNS1, SPOCK1, SPOCK2, SPP1, SPRYD3, SPTAN1, SPTBN1, SPTLC1, SQLE, SRCIN1, SREBF2, SRF, SRGN, SRI, SRPRA, SRSF4, SRSF6, SRXN1, SSR3, ST13, ST3GAL3, ST6GAL2, STIP1, STK24, STK32A, STMN4, STOM, STX1B, STX7, STXBP1, SUMO3, SUN1, SUSD6, SYNGAP1, SYNJ2, SYT11, SYT3, TADA2B, TAF1C, TAFA5, TAGAP, TAL1, TBC1D7, TBCD, TCAF1, TCOF1, TCP11L1, TEX2, TF, TGFB2, TGFBI, THEM6, THY1, TIMM22, TLCD4, TMED3, TMEFF2, TMEM106C, TMEM130, TMEM131, TMEM132A, TMEM14A, TMEM163, TMEM181, TMEM183A, TMEM186, TMEM231, TMEM254, TMEM43, TMEM98, TMSB10, TMTC1, TMUB2, TNFRSF1A, TNFRSF1B, TNK2, TNKS, TNRC18, TNS1, TOR1A, TRAF1, TRAFD1, TRAPPC5, TRIM45, TRMU, TRNP1, TRRAP, TSLIG1, TSPAN33, TSPAN5, TSPYL1, TTBK1, TTC7B, TTC8, TTC9C, TTLL1, TTLL12, TTLL3, TUBA8, TUBB, TUBB2B, UBB, UBE2E2, UBE2NL, UBE2Z, UBE3B, UBOX5, UBQLN4, UGT8, ULK1, ULK2, UQCC1, UQCRC1, UQCRFS1, USP10, USP12, USP22, USP31, USP47, VAT1L, VCAM1, VIM, VPS26C, VPS35L, VPS41, VPS53, VSNL1, VWA5A, VWC2, VXN, WARS1, WASF3, WDR1, WDR26, WDR3, WFS1, WIPF3, WLS, WRAP53, WSCD1, XPO6, XTBD1, XYLT2, YIPF1, YPEL2, YPEL4, YWHAB, ZBTB22, ZC3H8, ZCCHC24, ZDHHC16, ZDHHC6, ZFP36L2, ZFYVE19, ZNF304, ZNF428, ZNF688, ZNF740

Column: Table_1.xlsx-S9-Unnamed_9
Genes (1059): A2M, AAMP, ABCC1, ABCG2, ABLIM1, ABLIM3, ABR, ACACA, ACAD9, ACCS, ACOX2, ACTG1, ACTN1, ACTR10, ACTR1A, ACVRL1, ADCK2, ADCY3, ADCY5, ADD1, ADGRB1, ADIRF, ADSS2, AGAP1, AGFG2, AGPAT4, AGR2, AGT, AIFM2, AKAP12, AKAP3, AKIRIN1, ALDH18A1, ALDH3A2, ALDH5A1, ALKBH4, ALPL, AMOTL1, AMZ2, ANKH, ANKRD10, ANKS1A, ANO6, ANTXR1, ANXA6, AP1G1, AP1M1, AP1M2, AP1S1, AP2A2, AP3D1, AP3M2, APBB1, APBB3, APOE, APRT, AREL1, ARHGAP44, ARHGDIB, ARHGEF10L, ARID1B, ARL6IP5, ARL8B, ARNT, ARNT2, ARRB2, ASB13, ASB6, ASIC1, ATP1B2, ATP2A2, ATP5F1C, ATP5PB, ATP6V1G1, ATP6V1H, ATP9A, ATPAF2, ATRAID, ATXN2L, AVPR1B, AZI2, B3GNT8, B4GALT2, B9D1, BAALC, BABAM1, BACE1, BAD, BAHD1, BAIAP2L1, BANF1, BAP1, BCAS1, BCAS3, BCCIP, BCKDK, BCL2L1, BCL7C, BCR, BCS1L, BMERB1, BOLA1, BORCS5, BPNT1, BRD2, BRD7, BRI3, BSPRY, BTBD2, BTD, BUB3, BUD23, C1QTNF1, C1orf74, C2CD2L, C2orf72, C5orf15, C6orf89, C9orf78, CACNA1E, CACUL1, CADM3, CALCOCO1, CALCR, CALM1, CAMK1G, CAMKK2, CANT1, CAPN1, CAPN10, CARHSP1, CASD1, CASKIN2, CASTOR2, CAVIN3, CBFA2T2, CBX5, CC2D2A, CCDC167, CCDC47, CCDC80, CCN2, CCSAP, CCT3, CCT5, CD79B, CD93, CDC42EP4, CDCP1, CDH4, CDHR1, CDIPT, CDK5R2, CDKN1B, CDR2, CELSR1, CEMIP, CEP131, CEP152, CERK, CFAP276, CGA, CHD2, CHGA, CHID1, CHLSN, CHRNA6, CIAPIN1, CIB2, CIC, CITED2, CKAP4, CLASP2, CLCA2, CLCN6, CLDN3, CLEC3B, CLK2, CLN6, CLTC, CLU, CMBL, CMTM7, CNNM3, CNTROB, COA4, COG3, COG7, COL1A1, COL1A2, COL27A1, COL4A2, COPS8, COQ2, CORO1C, COX7C, CPLX1, CPQ, CROCC, CRTC3, CRYBA2, CRYZ, CSDC2, CSNK1G2, CSRP1, CTIF, CTSC, CTSF, CTSZ, CTTN, CUEDC1, CUL4A, CUX1, CWC15, CYB561A3, CYB5B, CYB5D2, CYCS, CYFIP2, CYP27A1, CYP39A1, CYTH1, CYTH3, DAGLA, DALRD3, DAPK1, DAPP1, DBNDD1, DCAF12, DCAF5, DCAKD, DCLK1, DCPS, DCTN5, DCTPP1, DCXR, DDAH1, DDIT4L, DDX41, DDX42, DESI1, DFFA, DHCR24, DHRS3, DHRS4, DHX33, DHX34, DKK3, DLG4, DLGAP2, DMRTA2, DMRTC2, DNAJB1, DNAJB6, DNAJC1, DNAJC27, DNAJC8, DNER, DOK4, DPAGT1, DPYSL3, DR1, DRD2, DRG2, DSEL, DSTN, DTX1, DTX2, DUS1L, DUSP1, DYNLT1, DZANK1, E4F1, EARS2, EBNA1BP2, ECHDC3, ECI2, ECPAS, ECSIT, EEF2, EFTUD2, EHD1, EIF2AK1, EIF2B1, EIF3L, EIF4A1, EIF4EBP2, EIPR1, ELAC2, ELAPOR1, ELMOD3, ELOVL1, ELOVL5, EMC1, EMC10, EMP1, ENDOD1, ENO1, ENTPD4, EPHX2, EPS15L1, ERCC3, ERMARD, ESD, ETV4, ETV5, EVA1C, EVL, EWSR1, EZR, F11R, F2R, FADD, FADS2, FAIM, FAM120B, FAM167A, FAM168A, FAM171A1, FAM20B, FAM20C, FAM240B, FARP2, FASTK, FBH1, FBLIM1, FBLN1, FBXL6, FBXO25, FBXO38, FBXW8, FECH, FGFR2, FH, FITM2, FKBP10, FMNL1, FN3KRP, FOXJ2, FOXJ3, GAA, GABARAPL1, GABBR1, GADD45G, GALNS, GALNT14, GALNT16, GALNT17, GALP, GASK1A, GBA1, GCDH, GDE1, GDI2, GDPD5, GFRA1, GGA2, GGH, GH1, GIT1, GIT2, GLB1, GLB1L2, GLE1, GLUD1, GMNN, GNB3, GNS, GOT1, GPBP1L1, GPC1, GPD1L, GPR107, GPRC5B, GPS1, GPX3, GRAMD2B, GRB2, GRHPR, GRIP2, GRWD1, GSTA1, GSTA4, GTPBP4, H2BC21, H6PD, HADH, HAP1, HAPLN4, HDAC3, HDAC5, HEBP1, HEPACAM2, HERC1, HES4, HID1, HIF1A, HMCES, HOOK2, HP1BP3, HSBP1, HSPD1, HSPE1, HSPG2, HTRA1, HUS1, ICAM2, IDH3A, IFT122, IFT27, IFT38, IGFBP5, IKBKB, IL10RA, ILRUN, INTS1, INTS13, IPO5, IQSEC3, IRF2BP1, IRF3, IRF7, IRGQ, ITGA2B, ITGB5, ITIH5, ITM2C, ITPA, ITPK1, IVD, JAM3, KANK4, KANSL3, KARS1, KAT7, KCNAB3, KCNE3, KCNJ5, KCNK1, KCTD5, KCTD7, KDELR2, KIAA0319, KIAA0930, KIAA2013, KIDINS220, KLF16, KLHL21, KLHL29, KLHL36, KPNA6, KRT10, KRT8, KSR2, LAMB1, LAMC1, LAMC3, LAMTOR1, LAMTOR2, LANCL2, LASP1, LAT2, LDHA, LEMD2, LGI3, LGMN, LIMK1, LIPA, LLGL1, LLGL2, LMAN1, LMAN2L, LRFN3, LRIG1, LRP11, LRPAP1, LRRC45, LRRC56, LRRC75A, LSR, LTBP4, LUC7L, LYNX1, MACROH2A2, MAEA, MAN1C1, MAP3K3, MAPK3, MAPK7, MAPK8IP3, MAPKAPK2, MAST2, MAVS, MBTPS1, MDC1, MED28, MED30, METTL9, MFRP, MGP, MICAL3, MIEN1, MIGA2, MKS1, MORN2, MORN4, MPP2, MPV17L2, MPZL1, MRAP2, MRC2, MROH1, MRPL24, MRPL37, MRPL4, MRPS21, MRPS24, MSI1, MSRB2, MT3, MTCH1, MTHFD1, MTMR7, MTNAP1, MTRR, MVP, MXD4, MYLIP, MYO1D, MYORG, NAA40, NACC1, NADSYN1, NAGA, NALCN, NALF1, NANS, NAP1L4, NAPA, NARF, NAV1, NAXD, NAXE, NCBP1, NCK1, NCOA4, NCOR2, NDRG1, NDRG4, NDUFA10, NDUFB1, NDUFB8, NDUFS2, NDUFS4, NECAP1, NEFL, NEIL2, NELFCD, NELL2, NET1, NEU1, NEURL1, NFE2L1, NGFR, NIPSNAP2, NMNAT2, NOL9, NOP56, NPEPPS, NQO1, NR4A1, NRSN1, NSFL1C, NT5DC3, NTNG2, NTPCR, NTRK2, NUCKS1, NUDT22, NUDT3, NWD2, OAS2, ODC1, OGDH, OGDHL, OLFM2, OLFML2B, OS9, OSER1, OTULINL, OXA1L, OXNAD1, P2RX2, P2RX4, P3H1, P3H4, P4HA2, PACSIN2, PADI2, PAFAH2, PALLD, PANK2, PANK4, PAQR8, PARP12, PARP4, PASK, PBXIP1, PCCB, PCDHGA4, PCMTD1, PCP4L1, PCYT1A, PDCD6IP, PDE4DIP, PDGFRL, PDLIM1, PDPK1, PDPR, PDRG1, PDXP, PEA15, PECAM1, PEF1, PELP1, PERP, PEX6, PEX7, PFKP, PFN2, PGM5, PHF1, PHF10, PHF19, PHLDB1, PHRF1, PHYH, PHYHD1, PICK1, PIGK, PIGQ, PIK3IP1, PINK1, PINX1, PIP4K2B, PISD, PITPNM1, PITRM1, PITX1, PJA2, PLA2G6, PLAAT3, PLD3, PLEKHB1, PLEKHG5, PLOD3, PLSCR1, PLVAP, PMEPA1, PMM1, PNP, PNRC1, POLD2, POLD3, POLM, POLR1A, POLR1D, POLR1G, POLR2G, POLR2I, POLR2M, POLR3D, PPCS, PPOX, PPP1R10, PPP1R12C, PPP1R15B, PPP1R1A, PPP1R9B, PPP2R2B, PPP2R5A, PPP2R5B, PRCP, PRDM2, PRDX1, PRDX3, PRDX5, PRELID1, PRIM2, PRKAG1, PRKDC, PRL, PRPF19, PRPF4, PRR15, PRRC1, PRRT3, PRSS8, PRUNE1, PSD, PSD3, PSMD11, PSME3, PTP4A1, PTP4A3, PTPN18, PTPRF, PTPRM, PTPRN, PTPRN2, PTTG1IP, PYGM, QPCT, QSOX1, RAB11FIP4, RAB26, RAB3B, RAB3GAP1, RAB6B, RABIF, RAC3, RACK1, RAMP3, RCBTB1, RCC1L, RCOR2, RD3, RDX, RECQL5, REX1BD, RFC2, RFTN1, RFX5, RGMB, RGS12, RGS6, RGS9, RHBDD1, RHBDD3, RHNO1, RHOB, RHOU, RIPK1, RNF123, RNF187, RNF25, RNF5, RORC, RP9, RPH3AL, RPL22, RPL23, RPL27A, RPL35, RPL38, RPL6, RPN1, RPP40, RPS11, RPS25, RPS3, RPS6KA2, RPS9, RRBP1, RSL1D1, RSU1, RTL6, RUFY1, RWDD4, RXRB, S100A11, SACK1F, SALL2, SARAF, SARM1, SARS1, SART1, SASH1, SAT2, SCG2, SCNM1, SCNN1A, SCNN1G, SCPEP1, SCRN1, SDF2, SDHC, SDHD, SDK1, SEC16B, SEC22B, SEC61A1, SELENOF, SELENOP, SELENOT, SEMA4D, SEMA5A, SEPTIN9, SERINC1, SERP2, SERPINB1, SERPINH1, SESN2, SEZ6, SEZ6L2, SGF29, SGPP2, SGSM1, SH3BP5, SH3BP5L, SH3PXD2B, SHC1, SHISA7, SHISAL1, SHROOM1, SIAE, SIRT5, SIX5, SKP1, SLC12A7, SLC16A11, SLC20A1, SLC20A2, SLC25A27, SLC25A29, SLC25A3, SLC26A11, SLC29A1, SLC35F6, SLC37A1, SLC38A10, SLC39A1, SLC39A11, SLC39A7, SLC44A4, SLC4A3, SLC8A2, SLC9A8, SLIT3, SMDT1, SMIM14, SMIM7, SMPD1, SMUG1, SMURF1, SNAP25, SNAPIN, SNRNP40, SNRNP48, SNTB1, SNU13, SNX24, SOD2, SP6, SPARC, SPHK1, SPINT1, SPNS1, SPOCK1, SPOCK2, SPP1, SPTBN1, SREBF2, SRI, SRP14, SRSF2, SRSF3, SRSF4, SRXN1, SS18L1, SSR1, SSR2, ST3GAL4, STAM, STAT5B, STIM1, STK11, STK24, STK4, STRN4, STX1B, STX3, STXBP1, SUCLG1, SUPT4H1, SURF1, SURF4, SYMPK, SYNGAP1, SYNGR3, SYNPO, SYT11, SYT13, SYTL3, TACC2, TACO1, TAF5L, TAF7, TAF8, TAFA3, TAOK2, TARS2, TAX1BP1, TAX1BP3, TBC1D1, TBC1D20, TBC1D22B, TBC1D7, TBC1D9, TBCD, TCAF1, TCF3, TDRP, TEX2, TFDP1, TFIP11, TGFBI, TGFBR2, TGFBR3, TGFBRAP1, THEM6, THRB, THTPA, THY1, TIGD2, TIGD5, TIMM22, TINAGL1, TK2, TKT, TLN2, TMBIM6, TMED7, TMEM107, TMEM125, TMEM127, TMEM130, TMEM131, TMEM175, TMEM181, TMEM183A, TMEM231, TMEM258, TMEM42, TMEM63C, TMSB10, TMUB2, TMX4, TNC, TNFRSF1A, TNFRSF1B, TNFRSF9, TNS2, TOE1, TOR1A, TOX2, TPM1, TPST1, TPT1, TRAF1, TRAFD1, TRAM2, TRIM11, TRIM22, TRIM29, TRIM4, TRIM45, TRIM46, TRIOBP, TRIP6, TRIR, TRMU, TSHZ1, TSN, TSPAN1, TSPAN15, TSPAN33, TSPAN4, TSPOAP1, TTC21A, TTC28, TTC3, TTC39A, TTC7A, TTC8, TTLL1, TTYH2, TUBB, TUBB6, TUFM, TXNDC15, TXNDC5, TXNRD1, TXNRD2, TYK2, TYSND1, U2AF2, UBB, UBE2O, UBE2QL1, UBE2Z, UBE3B, UBFD1, UBL5, UBTF, UCHL1, ULK1, ULK2, UNC13B, UNKL, UPP1, UQCRQ, URM1, USP18, USP2, UVSSA, VAC14, VAT1L, VCP, VEGFA, VGF, VIM, VMO1, VPS35L, VPS52, VTI1A, VWA5A, WARS1, WASL, WDR27, WDR37, WDR73, WDR74, WDR77, WFS1, WIPF3, WIPI2, WRAP73, WSCD1, XPO6, YIPF2, YPEL2, ZBTB16, ZBTB22, ZC3H18, ZC3H7B, ZFAND3, ZFP36L2, ZMIZ1, ZMPSTE24, ZNF16, ZNF18, ZNF395, ZNF622, ZNF664, ZNF688, ZNF689, ZSCAN9, ZYX

Column: Table_1.xlsx-S10-Supplementary_Table_10_Genes_with_significant_mean_allelic_ratio_variation_across_tissues_with_P_0_05
Genes (9): ANKRD10, HEBP1, LCMT1, NEFL, PINK1, PLPP3, SDF2, TTLL1, ZBTB22
